Gene lists read by software from the paper's tables and supplementary files (Rummagene). Names were converted to human gene symbols, whatever the organism studied; row order is not kept.

Genes (20): ADCY3 BAG3 CAMKK2 FBXL17 HMOX1 HSPA1B HSPH1 IGSF1 MMP1 NR1I3 NRF1 P4HA3 PPARG RNF214 RTKN RTL9 SCN1A SQSTM1 TPCN1 ZFAND5
Column: cvaf144.nxml-Table_1-Protein

Paper: PMC12560759
